Paper: PMC10546779
Source: Rummagene, which extracts columns of genes from supplementary tables. Genes are given as human symbols even where the study used another organism, and not in the table's order.

Column: 13195_2023_1311_MOESM1_ESM.xlsx-Supplemental_Table2-Supplemental_table_2_409_AD_MG_DEGs_from_4_human_MG_RNA-sequencing_datasets_MG_from_AD_patients_FC_1_5_Adj_p_0_05
Caption: We identified 20 functional-validated human Aβ phagocytic AD MG DEGs (**1**)  Additional file 1: Supplemental Figure S1. Functional-validated human/mouse Aβ phagocytic AD MG DEGs with opposing changes in gene expression in human/mouse AD MG and mouse Aβ+ MG (14 genes). A total of 14 functional-validated human Aβ phagocytic AD MG DEGs were identified by overlapping functional-validated human AD MG DEG with mouse Aβ+ MG screening dataset, displaying opposite changes in gene expression. Abbreviation: Aβ, amyloid beta; AD, Alzheimer’s disease; DEG, differentially expressed gene; FC, fold change; MG, microglia. Supplemental Figure S2. Identification of GWAS-mapped phagocytic AD MG DEGs altered by HHcy. (A) Identification of 431 GWAS-mapped AD genes. A summary diagram was created to establish a set of AD genes mapped by GWAS using a PubMed search. (B) GWAS-mapped AD MG DEGs (43). We identified 43 GWAS-mapped AD MG DEGs by overlapping 431 GWAS-mapped AD genes with 409 human and 777 mouse AD MG genes. Among the 43 genes, 4 were common to both species. We plotted the expression changes of these genes in AD MG using a histogram, where the dark red bars indicate genes that were identified in both human (C) and mouse (D) AD MG. (E) Network and neuro-immunological AD biological process. We used the 43 identified GWAS-mapped AD MG genes to perform Gene Ontology (GO) analysis and identify the top 15 neuro-immunological biological processes and molecular networks. (F) GWAS-mapped phagocytic AD MG DEGs altered by HHcy. GWAS-mapped phagocytic AD MG genes altered by HHcy were identified by overlapping 431 human GWAS-mapped AD genes with 326 phagocytic AD MG genes and 353 Cbs-/- MG genes. The functions and cellular locations of these genes are described in a table. Abbreviation: Aβ, amyloid beta; AD, Alzheimer’s disease; CI, confidence interval; DEG, differentially expressed gene; ER, endoplasmic reticulum; FC, fold change; FDR, false discovery rate; GO, gene ontology analysis; GWAS, Genome-wide association studies; HHcy, hyperhomocysteinemia; MG, microglia; PM, plasma membrane; TGN, trans-Golgi-network
Genes (374): KHDRBS3, STEAP3, PRKD3, CD164, BHLHE41, PPP1R14D, SELPLG, SECTM1, CD163L1, ATP6V0A1, MGAT1, RPS3, UTY, ZNF532, MT-CO3, CECR2, FRMD4A, H2AC6, PPP2R2B, TLN2, CACNA1A, BACH1, HLA-DQA1, LAT2, TLR7, RPL7, SERPINF1, PLP1, PLXNC1, SLC4A7, ARL17B, ZNF90, RAB11FIP3, SFMBT2, PLEKHA6, CPEB4, LPL, IFI16, RADIL, KCNJ5, ZNF843, RPL35, GYPC, MOV10L1, SRPK1, TNFRSF1B, SIRAL2, ST6GALNAC3, CEBPA, ALDH1A2, SMCHD1, TNFRSF21, SLC25A37, SLC1A5, ADGRV1, RORA, CSF2RA, TAL1, EPS15, CHST11, GNAQ, MT-ND4, RUNX1, SPTLC2, ACD, MT-CO2, ATOH8, MT-CYB, SSB, FTH1, CRYAB, ATP1B1, ST6GAL1, FCGR1A, ZNF696, ZMAT1, ADAM8, ACER3, VGLL4, TSHZ3, BCL6, MAP1A, SMIM3, FKBP5, MAN2A1, NIBAN1, GRID2, SNX6, ANKRD44, CHI3L1, TM9SF1, TTYH3, UQCRB, MT-ND3, ACSL1, LPAR6, RPL18A, CD74, GAS2L1, CEBPD, SLC11A1, NHSL1, TUBB2A, RBM47, FBRSL1, TBC1D8, CACUL1, ZBTB20, AIF1, RPL28, CCK, RASGEF1C, BOK, CREM, DOCK4, ARHGEF3, F13A1, ETS2, FSCN1, ITK, SLC26A3, SGK1, TGFBI, TMTC4, CH25H, TIMM8B, EEPD1, PDE7A, CHCHD5, SELENBP1, ULK3, XAF1, DPP10, ARHGAP21, TNRC6B, HIPK2, OLR1, JUNB, A1BG, PIGQ, RPS27A, CSMD1, TMEM163, TPRG1, C3, RBPJ, ARMC9, SF3A3, SLC38A7, MEF2C, SRRT, TRPS1, MYO1E, CLDN15, APBB1IP, USP49, PDIA4, TRPC1, CD81, PARP14, C1QB, MT-ND2, GRIA2, NCK2, ZEB2, GPR183, P2RY12, PCDH9, DUSP1, RPS20, PFN1, PRKCA, IFIT3, CX3CR1, P2RY13, SLC9A9, FGF14, USP53, ARHGAP9, RPS2, MYADM, SPATA6, RASSF4, RSBN1L, NAV2, SRGAP2B, ADGRB3, VSIG4, HAMP, C1QA, ADGRG1, HS3ST4, SIPA1L1, CD163, SRGN, LCK, MT-ATP6, ASTN1, PPHLN1, GLDN, IFI44L, HIVEP2, ZBTB8B, SLC17A9, FYB1, GFAP, HLA-DRA, DLG2, ITM2B, SLC1A3, VENTX, CEMIP2, RB1, GLCCI1, NR4A2, FTL, CCL2, MAMDC2, NRXN1, TSC22D3, RCAN2, SCIN, S100A4, MEIS1, CD151, APOC1, RGS1, RHPN2, TMEM119, TMBIM6, RPS19, PTPN2, SAT1, SH3RF3, ZC3H12C, H2BC18, ANKRD40, NIN, PREP, PTPRZ1, NAMPT, SNCA, SLC2A5, CD86, GLT1D1, ZBTB16, ZC3HAV1, RPS24, SPP1, NSRP1, TNPO1, HSPA5, DNAJB2, TUBA4A, DPP6, CD69, GOLPH3, LINGO1, PLA2G4A, TBC1D14, SH3BGRL, TCF4, SYTL3, CCL3, SDK1, IGSF10, EMID1, SKAP2, FOS, SMAD7, PAG1, TMEM267, EPSTI1, ANKS1A, RTTN, SRGAP1, RPL18, CD63, ZFP36L1, IQGAP2, ADAMTS13, SIGLEC1, PADI2, HSP90B1, SSH2, FCGBP, MT-ND1, PID1, ABR, CD83, APOE, SELENOW, NR4A3, LSAMP, TREM2, BTG2, RNF144B, CADM2, PSTPIP1, PTPRG, DSCAM, DENND3, SPARCL1, IL15, PHETA1, PRDM11, RPS28, CYFIP1, RASGEF1B, ARSA, HSP90AB1, CBX6, LAP3, STAB1, IQGAP1, EMP2, TMSB4X, NDUFS6, ITPR2, PLD1, RPLP0, ARHGAP26, GPX1, MCF2L2, LSR, RPLP1, XRRA1, TLR2, RPS6, UBC, IFI6, HCLS1, MS4A6A, HDX, CDKN1A, SAMD9L, DPP7, ZNG1E, ZNF703, ZNF331, RPL13, NTM, ZSWIM6, DDIT4, THOC6, PDS5A, FMN1, ZNF710, RPL7A, SERPINE1, RFX2, RPL36, SCFD2, STARD13, SYT1, SORL1, STMN1, RIMS2, RPL32, SYNDIG1, GOLGA4, C1QC, MX2, ZNF662, H2BC21, RBMS1, FOXP1, ALOX5, THRB, FOSL2, RPL23A, RPL11, DPYD, FNDC3B

Column: 13195_2023_1311_MOESM1_ESM.xlsx-Supplemental_Table6-Supplemental_table_6_286_MG_genetic_modifiers_of_phagocytosis_sgRNA_library_Cas9_knockout_phagocytic_MG_cell_line_screening
Genes (269): RPIA, TMEM209, PTPN12, OGDH, ATP6V1C1, CHERP, FDXR, DARS2, NME6, GAK, GFER, ALDH1A2, GSR, ATR, CLPX, PGGT1B, IQGAP1, GABRA3, LEMD2, ARF1, RPL37, CINP, LARP7, NT5C2, SLC29A4, GLP1R, PYGM, CYC1, PPP3R1, RAF1, HIPK1, SLC22A6, HSD17B7, EXOSC5, NDUFS8, PPP4R1, CD22, THAP12, CLK3, GSS, CMAS, TOMM70, METAP1, FARS2, WDR26, PIP5K1A, MTMR6, CD79B, STK38L, TRPM6, ADGRB2, PCYT1A, B4GALT1, TRAPPC2, TPK1, TAF1, IKBKG, TRAPPC4, BPHL, CSNK2A2, JAK2, RIOK1, KAT5, NDUFB3, PPP3CA, DLD, ITPA, CDK7, PRKCZ, CTSK, COL2A1, SLC7A6, M6PR, PTEN, KCNJ4, GUK1, PPCDC, PRP4K, SLC4A7, TRIM33, CHD1, DCLK3, PFAS, GLT6D1, HMOX2, ANKLE2, B4GALT7, CLK2, IGF1R, DCLK2, NME2, CMTR2, HSD17B10, CALR, POR, PIK3C3, MARK2, CSNK2A1, PDGFB, PTPN6, HMGCS1, SLC26A7, IL2RB, CACNA2D4, CYTH2, CELSR3, CDK10, SNX29, POLR1F, PLK1, PGD, PTPN11, LINGO1, EEF2, LIPT1, GNAT1, DSC2, VMA12, CDC7, PPIG, CD300A, PSMA2, ATP5PO, INPP5A, CDKN1A, SHARPIN, PMVK, MASTL, COX5A, NDUFAB1, CAMLG, PPP4C, PFN1, FRYL, TM2D3, DPY19L3, DPH5, YARS2, NELFE, PLAU, NDUFB7, NDUFA8, AARS1, MVK, SLCO2B1, NSF, AKAP10, SCPEP1, INTS5, CSNK1A1, FNTA, ITPK1, ZMYND8, TANGO6, ALG10B, PPP6C, RHBDL1, ARPC3, CDC42BPG, ERBB2, EFNB2, ACTR2, GET3, LRAT, SLC45A4, KCNA1, KLK6, TUFM, HADHA, DCPS, RAB8B, UQCRB, PTPA, NOP16, PPP1R8, MED1, MIA2, RCVRN, RAB9A, IKBKB, MYO1D, DAO, CYB561D1, GLTP, KCNK1, ATP8B4, DHPS, PTPRK, CDK9, NAGS, F11, SPTLC1, IARS2, RAMP2, NDUFC2, TBC1D19, NMT1, NIPA2, SMIM19, SEPSECS, CAMK1G, NDUFB4, STYK1, ATP5F1B, TMEM170B, DSTN, KCNMB3, GALE, DMAC1, ZDHHC5, TMEM135, PPP2R1A, GNE, NDUFA11, PROZ, NCOA5, PLEKHM3, ATP5F1A, B3GNT2, SPPL3, PPA1, DUT, TMEM86B, CRELD1, NDUFS1, HCK, RABGGTB, KISS1R, RFK, PRPF19, GET1, TRAPPC5, LYSET, SMIM15, UBALD1, TXNRD1, PCYT1B, HGS, PPP1R10, PIP4K2B, NSDHL, SLC38A2, NDUFA2, NEK5, STK38, PKMYT1, DUSP12, GGPS1, PPIA, AK2, IFITM2, TRAPPC1, AHCY, DENND4C, PNKP, VPS25, CDK5, STK33, CMPK1, IL4R, CFD, TADA1, MBOAT7, RPRD1B, DHODH, LSM6, REEP3, PHKA2, REEP4

Column: 13195_2023_1311_MOESM1_ESM.xlsx-Supplemental_Table10-Supplemental_table_10_A_total_of_431_human_GWAS-mapped_AD_genes_by_reviewing_literatures
Genes (407): PCOLCE, KIF1C, ICA1, FNBP1L, FGF22, NME8, COX7C, VRK3, SEL1L, ZNF225, DMPK, HS3ST1, CDKAL1, USP21, CFB, GLRA1, COL25A1, PPP1R37, HLA-DOB, MYO15A, GPR141, PRICKLE1, MAPT, FGG, MAML1, OARD1, NSG2, ANKH, MTRES1, MADD, NUP88, PDCL3, PICALM, MAF, WWOX, MINK1, SORT1, ARHGEF35, MOSPD3, OSBPL7, HLA-DRA, GPX4, MARK4, APP, HLA-DRB5, PRDM7, API5, LILRB2, POLR2E, FBXO46, CLSTN2, SKOR1, JAZF1, RAPSN, B4GALT3, APOE, ELMO1, FAM209B, IL6R, CCDC25, SAP25, SORL1, MEF2C, SGK3, ZNF599, SLC24A4, PHF21B, FST, TSPAN14, ACMSD, BTNL2, EPHA1, VPS52, TRIP6, SIGLECL1, ASIP, EPHB4, CFAP119, TREM2, ZCWPW1, IDUA, SUMO2, TMEM106B, HLA-DQA1, TAS2R41, NOTCH4, GPC2, CTSH, PILRA, CLU, SNX6, WDR81, CSTF1, ADAMTS20, PPP1R3B, SYTL3, IGSF23, ECHDC3, IL3, GPC6, SCARA3, DDX18, NDUFS2, USP6, ADRA1A, MAP3K21, F2R, NCK2, APH1B, PVRIG, BIN1, SLC39A13, SIGLEC11, TAF6, DSG2, TCN1, APOC1, MME, GANAB, RNF40, MS4A2, ZNF232, APOA2, TPCN1, FOXF1, UMAD1, GEMIN7, CTNNA2, NALCN, TSBP1, MS4A4E, PRSS53, PMAIP1, HTR7, MS4A6A, HLA-DQB2, PTPRF, IGF1R, IGH, C4B, KCNN2, ZKSCAN1, BCKDK, CTSB, CASS4, HSD3B7, HLA-DRB1, CBLC, CHRNE, GNGT2, ZNF804A, STX1B, NTN5, PILRB, RRAS2, NMT1, FARP1, ABI3, CDH3, MBLAC1, MCM7, LRCH4, NYAP1, EDEM1, RHOH, SPRED2, CDK5RAP3, SH3RF1, ZNF646, TRAPPC6A, RTF2, TRIM4, LAMTOR4, APOC2, STAG3, PSMB9, CEACAM16, DMWD, RBCK1, HEMGN, EPHX2, GRN, SIPA1L2, HLA-DQB1, ARRDC4, FNIP1, ERO1A, LACTB, VPS13A, UNC5CL, EED, PTK2B, BLOC1S3, PLCG1, SYTL2, CRHR1, ZNF273, ZNF668, EPDR1, TSC22D4, PRKD3, SHARPIN, RASGEF1C, IQGAP2, ABCA1, PLEKHA1, KIF5B, NECTIN2, BLNK, C4A, CST3, GAL3ST4, CLPTM1, PPP4R3A, FBXO24, MS4A6E, ANK3, SPHK2, ATF6B, CDC5L, TREM1, RNF111, EXOC3L2, TF, DOC2A, CSF2, IKZF1, AGFG2, ZYX, GRIN3A, FCER1G, PTPRJ, JPH3, PLCG2, PTPRG, CELF1, SLC2A4RG, PPP1R35, RAB1A, CTBS, TREML2, NDUFAF6, KBTBD4, STX4, ABCG1, AZGP1, RAB8B, ZSCAN21, RABEP1, CYB561, PTPN1, PRKCH, WDR41, PSMB8, KLF16, SLTM, ITGAX, MEPCE, FAM131B, PRSS36, TMPRSS15, DST, CD33, FAT1, FLNB, CR1L, RNF5, WDR70, KIF2A, CD2AP, COPS6, SNX1, SCIMP, INPP5D, FERMT2, HSPG2, MS4A3, SLC12A9, PVR, GPSM3, C2CD3, ZNF296, ARHGAP45, AP4M1, SPI1, CEACAM19, BCL3, ERCC3, AGRN, OR2A7, ENO3, SPPL2C, SPACDR, RNF167, CHRNA2, FOXE1, PACSIN3, ADAMTS1, ACE, ZNF223, GPR17, OSBPL6, FGF10, ADAM10, EML2, CR1, GALNT7, TAP2, RAD50, PDGFRA, INCA1, MSX2, TTPA, AKAP6, LHX9, PRSS8, PRRT1, SREBF2, HESX1, ALCAM, BCAM, EGFL8, KLC3, SEC61G, WNT3, SPPL2A, TFR2, CKM, IL34, CNN2, MINDY2, WDR18, TMEM163, ZFP3, MAP2K5, AGPAT1, TNIP1, TOMM40, APOC4, IRF2BP1, MICB, HIKESHI, TRIM35, HLA-DQA2, NKPD1, HS3ST5, CANX, IGF1, TSPOAP1, RIN3, TPM1, RBFOX1, CCDC6, ADAMTS4, CHRNB2, ERCC2, COL18A1, PPOX, TAS2R60, DEDD, AGER, ZNF652, MS4A4A, CCR5, CAMTA2, GH1, PIK3C2G, ADAM17, CDH1, NR3C2, TRAPPC14, TREML1, SIK1, DDX41, CLASRP, SLC25A13, C17orf107, PBX2, GRIN3B, GIGYF1, PHOSPHO1, PSMC5, ABCA7, CNTNAP2, PSMC3, ALPK2, NSF, STRADA, VSIG10L, CNPY4, APC, CLNK, ACER3, USP6NL, PRDM2, SYNJ1, RELB, KAT8, ITSN2, CSF1, LIMS2, RPSA, WDR12, SPARC, HAVCR2, LTBP2, IQCK
